Paper: PMC10792876
Source: Rummagene, which extracts columns of genes from supplementary tables. Genes are given as human symbols even where the study used another organism, and not in the table's order.

Column: 13073_2024_1284_MOESM1_ESM.docx-1-Gene
Genes (220): AARS1 ABAT ACTL6B ADAM22 ADSL AFG2A ALDH5A1 ALDH7A1 ALG13 AMT AP3B2 ARHGEF15 ARHGEF9 ARV1 ARX ATP1A2 ATP1A3 ATP6AP2 ATRX BRAT1 C12orf57 CACNA1A CACNA1E CACNA1H CACNA2D2 CACNB4 CAD CASK CASR CDKL5 CERS1 CHD2 CHRNA2 CHRNA4 CHRNA7 CHRNB2 CLCN4 CLN3 CLN5 CLN6 CLN8 CNPY3 CNTN2 CNTNAP2 CPA6 CPLX1 CSTB CTSD CUX2 CYFIP2 DENND5A DEPDC5 DIAPH1 DNAJC5 DNM1 DOCK7 DYRK1A EEF1A2 EFHC1 EHMT1 EPM2A FARS2 FASN FGF12 FLNA FOLR1 FOXG1 FRRS1L GABBR2 GABRA1 GABRA2 GABRA5 GABRB1 GABRB3 GABRD GABRG2 GAL GAMT GATM GCSH GLDC GLRA1 GLS GNAO1 GOSR2 GPHN GRIN1 GRIN2A GRIN2B GRIN2D GUF1 HCN1 HNRNPU IER3IP1 IQSEC2 ITPA JMJD1C KANSL1 KCNA1 KCNA2 KCNB1 KCNC1 KCND2 KCNH2 KCNH5 KCNJ10 KCNMA1 KCNQ2 KCNQ3 KCNT1 KCNT2 KCTD7 KPNA7 LGI1 LIAS LMNB2 MAGI2 MBD5 MDH2 MECP2 MEF2C MFSD8 MTOR NECAP1 NEDD4L NEUROD2 NEXMIF NGLY1 NHLRC1 NPRL3 NR2F1 NRXN1 NTRK2 PACS1 PACS2 PARS2 PCDH19 PHACTR1 PIGA PIGB PIGG PIGN PIGO PIGP PIGQ PIGV PIK3AP1 PLCB1 PNKD PNKP PNPO POLG PPT1 PRDM8 PRICKLE1 PRICKLE2 PRIMA1 PRRT2 PTEN PURA RANBP2 RBFOX1 RBFOX3 RELN RHOBTB2 RNF13 ROGDI RYR3 SATB2 SCARB2 SCN1A SCN1B SCN2A SCN3A SCN8A SCN9A SERPINI1 SETD2 SGCE SIK1 SLC13A5 SLC19A3 SLC1A2 SLC25A12 SLC25A22 SLC2A1 SLC35A2 SLC35A3 SLC6A1 SLC6A8 SLC9A6 SMC1A SNAP25 SNX27 SPTAN1 SRPX2 ST3GAL3 ST3GAL5 STRADA STX1B STXBP1 SYN1 SYNGAP1 SYNJ1 SZT2 TBC1D24 TBL1XR1 TCF4 TPK1 TPP1 TRAK1 TSC1 TSC2 UBA5 UBE3A WDR45 WWOX YWHAG ZDHHC9 ZEB2

Column: 13073_2024_1284_MOESM1_ESM.docx-2-Gene
Genes (143): A2ML1 ABCC9 ACTC1 ACTN2 AGL AKAP9 ALMS1 ANK2 ANKRD1 BAG3 BRAF CACNA1C CACNA2D1 CACNB2 CALM1 CALM2 CALM3 CALR3 CASQ2 CAV3 CBL CHRM3 CRYAB CSRP3 CTF1 CTNNA3 DEPDC5 DES DMD DOLK DSC2 DSG2 DSP DTNA EMD EYA4 FBN1 FHL1 FHL2 FKRP FKTN FLNC GAA GATA4 GATA6 GATAD1 GJA5 GLA GPD1L HCN4 HRAS ILK JPH2 JUP KCNA5 KCND3 KCNE1 KCNE2 KCNE3 KCNE5 KCNH2 KCNJ2 KCNJ5 KCNJ8 KCNK3 KCNQ1 KCNQ2 KCNQ3 KCNT1 KRAS LAMA4 LAMP2 LDB3 LMNA LRRC10 MAP2K1 MAP2K2 MT-ND1 MT-ND5 MT-ND6 MYBPC3 MYH6 MYH7 MYL2 MYL3 MYL4 MYLK2 MYOM1 MYOZ2 MYPN NEBL NEXN NKX2-5 NPPA NRAS PCDH19 PDLIM3 PKP2 PLEKHM2 PLN PRDM16 PRKAG2 PRRT2 PTPN11 RAF1 RANGRF RASA1 RBM20 RIT1 RYR2 SCN10A SCN1A SCN1B SCN2B SCN3B SCN4B SCN5A SCN8A SCN9A SDHA SGCD SHOC2 SLC22A5 SLC2A1 SLMAP SNTA1 SOS1 SPRED1 TCAP TGFB3 TK2 TMEM43 TMPO TNNC1 TNNI3 TNNT2 TPM1 TRDN TRPM4 TTN TTR TXNRD2 VCL

Column: 13073_2024_1284_MOESM1_ESM.docx-3-GENE
Genes (32): ANKRD11 ANO5 BARD1 BCKDHA CALM3 CAPN3 CFTR DHDDS DSP F11 FGA G6PD GDAP1 GJB2 ITGB3 KCNH2 KISS1R LDLR MC4R MPDZ MYOCD NALCN NEK1 RYR1 SCN4A SPG7 SRPX2 TOR1A TREX1 TTR VIM VWF
